Gene lists read by software from the paper's tables and supplementary files (Rummagene). Names were converted to human gene symbols, whatever the organism studied; row order is not kept.

Genes (1991): AAMP, AARS2, AASDH, AASS, ABCA10, ABCA6, ABCA8, ABCA9, ABCB6, ABCC10, ABCD4, ABLIM1, ABRAXAS1, ACAD11, ACD, ACIN1, ACSM1, ACSM3, ACSS3, ACTG1, ACTR5, ACVR2B, ADAM12, ADAMTS1, ADAMTS16, ADAMTS3, ADAMTS4, ADAMTS5, ADCY3, ADCY7, ADGRA2, ADGRL2, ADHFE1, ADNP, ADPRM, ADRB3, AFF4, AFG2B, AGAP5, AGFG2, AHCTF1, AHCY, AIRIM, AJAP1, AKAP12, AKAP9, AKR7A2, AKT2, AKT3, ALDH1A2, ALDH1L1, ALDH7A1, ALKAL2, ALMS1, AMHR2, AMT, ANAPC2, ANAPC4, ANGPT4, ANGPTL1, ANGPTL5, ANKAR, ANKHD1, ANKRA2, ANKRD11, ANKRD16, ANKRD26, ANKRD36, ANKRD54, ANKRD6, ANKS3, ANKZF1, ANO4, ANP32D, ANTXR1, APBA3, APBB2, APBB3, APEX1, APOBEC3F, APPBP2, AQP11, ARGLU1, ARHGAP28, ARHGAP33, ARHGEF28, ARHGEF3, ARID1B, ARL10, ARL17B, ARMC10, ARMH1, ARMH4, ARMS2, ARNT, ARRDC3, ART5, ASAP3, ASCL5, ASIP, ASXL1, ASXL3, ATF6B, ATF7, ATG2A, ATM, ATN1, ATP13A1, ATP8B2, ATP9B, ATRAID, ATXN2, ATXN7, AURKA, AVPI1, AXIN2, B3GNT7, B3GNT9, B4GALNT4, B4GALT1, B4GALT3, BACH2, BAHD1, BAMBI, BANP, BAZ2A, BAZ2B, BBIP1, BBS1, BBS4, BBS9, BCAT2, BCL7C, BCL9, BCLAF1, BCO1, BDH2, BEND5, BET1L, BICD1, BLID, BLOC1S4, BLTP1, BMAL1, BNC2, BNIP3L, BOD1, BOD1L1, BPTF, BRAT1, BRD10, BSDC1, BST2, BTBD19, BTD, BTF3, BTF3L4, BTG2, BTNL2, BUD13, C11orf96, C12orf57, C19orf44, C1R, C1RL, C1S, C1orf35, C20orf96, C2orf68, C3orf62, C4A, C4B, C4BPB, C5orf15, C6orf163, C7, C8orf33, C9orf72, CACHD1, CACNA1H, CACNB3, CACTIN, CAD, CALHM2, CAMK1G, CAMLG, CAPN7, CARF, CASP9, CBFA2T2, CBS, CBX1, CCBE1, CCDC122, CCDC14, CCDC152, CCDC159, CCDC170, CCDC174, CCDC178, CCDC181, CCDC194, CCDC57, CCDC59, CCDC66, CCDC68, CCDC71, CCDC74A, CCDC8, CCDC9, CCDC97, CCL26, CCNB1IP1, CCNG1, CCNI, CCNK, CCNL2, CCNT1, CCS, CCT4, CD22, CDAN1, CDCA7L, CDH11, CDH23, CDH3, CDH4, CDIPT, CDK13, CDK15, CDK20, CDK4, CDK5RAP3, CDK9, CDKAL1, CDKL1, CDKN1C, CDON, CDRT4, CEBPD, CELF6, CENPC, CEP120, CEP126, CEP135, CEP164, CEP192, CEP290, CEP44, CEP57, CEP83, CEP85L, CEP89, CEP95, CFAP418, CFAP91, CFDP1, CFH, CFI, CHD1, CHD3, CHD6, CHEK2, CHERP, CHID1, CHML, CHPF, CHST14, CHST15, CHST3, CHTF18, CHTOP, CIC, CIDEB, CILP2, CIRBP, CITED2, CIZ1, CLASRP, CLCC1, CLDN11, CLEC11A, CLEC2B, CLHC1, CLK1, CLK2, CLNS1A, CLSTN2, CLTA, CLUL1, CLXN, CMTM3, CNN2, CNOT3, CNPY4, CNTLN, COA1, COG3, COL16A1, COL18A1, COL6A1, COLEC11, COMMD6, COPG2, COQ7, COX7A2L, CPED1, CPLANE2, CPQ, CPSF6, CPXM1, CPZ, CREB3L4, CREBBP, CREBZF, CREM, CRIPTO, CRTC2, CRTC3, CRYGD, CSAD, CSDC2, CSKMT, CSNK1E, CSTF1, CTBP2, CTC1, CTDSP2, CTDSPL2, CTF1, CTH, CTNNAL1, CTNNB1, CTSF, CTTN, CTU1, CUL7, CWC22, CWF19L2, CYB5A, CYP20A1, CYP39A1, DACT1, DAPK1, DCAF16, DCAF17, DCN, DCP2, DCUN1D4, DDIT4, DDX11, DDX17, DDX27, DDX39B, DDX42, DDX50, DDX51, DDX55, DDX6, DDX60, DENND2A, DENND2B, DENND4A, DENND5B, DENND6A, DEPDC5, DET1, DFFB, DHCR7, DHFR2, DHRS12, DHX38, DHX40, DHX58, DHX9, DIDO1, DIO3, DIP2A, DIPK2A, DIRAS3, DIS3L2, DISC1, DLK1, DMAP1, DMTF1, DNAH14, DNAH2, DNAJC27, DNMT3A, DOCK10, DONSON, DPF2, DPF3, DPH5, DPH6, DPH7, DPPA3, DPY19L2, DPY19L3, DPY19L4, DRC4, DRC9, DRD4, DRG2, DROSHA, DSCAML1, DTWD1, DTX3, DUSP11, DVL2, DVL3, DXO, DYM, DYNC2H1, DYNC2LI1, DZIP1, DZIP1L, E2F5, EAPP, EBF4, EBLN2, EBPL, ECEL1, ECHDC2, ECM2, EDC4, EDNRA, EDRF1, EEF1A1, EEF1AKMT2, EEF1AKMT3, EEF1B2, EEF1D, EEF1G, EEF2, EFCC1, EFEMP2, EFS, EGFL8, EGFLAM, EIF2D, EIF2S3B, EIF3D, EIF3E, EIF3F, EIF3G, EIF3H, EIF3L, EIF3M, EIF4A2, EIF4A3, EIF4B, ELP1, ELP2, EMILIN1, EMILIN2, EMILIN3, EML3, EML5, EMSY, ENG, ENGASE, ENOX1, ENPP1, ENPP6, ENTREP1, EP400, EPB41L2, EPC1, EPC2, EPCIP, EPHA6, EPHB2, EPHB4, EPHX1, EPM2AIP1, ERCC6L2, ERGIC3, ERLIN2, ERMARD, ERN1, ERVMER34-1, ESPNL, ESR2, ESYT2, ETFBKMT, EVC, EVC2, EXOSC2, EXOSC8, EZH1, F10, F3, FAHD2B, FAM117A, FAM133B, FAM161A, FAM161B, FAM193B, FAM222A, FAM227B, FAM228B, FAM86B1, FAM86B2, FAS, FAU, FBL, FBXL12, FBXL7, FBXO11, FBXO17, FBXO21, FBXO46, FCGRT, FCHSD1, FFAR1, FGD4, FGF10, FGFR1, FGFR1OP2, FGFR4, FHL2, FIGLA, FIGN, FIGNL1, FIP1L1, FJX1, FKBP7, FLRT2, FN3KRP, FNBP4, FNDC3A, FNDC4, FNIP1, FOSL2, FOXL2, FOXL2NB, FOXO1, FOXO6, FOXRED2, FPGS, FRA10AC1, FSHR, FUBP1, FUS, FXN, FXYD6, FZD3, FZD7, GABPB2, GALNT10, GALNT17, GANAB, GAS1, GASK1A, GASK1B, GATA4, GATA6, GATAD1, GBGT1, GCFC2, GGA2, GHDC, GIGYF1, GK5, GLB1L2, GLG1, GLI2, GLI3, GLIS2, GLIS3, GLT8D1, GLT8D2, GMEB1, GNB5, GNG11, GNG4, GNGT1, GNRH2, GOLGA6L4, GOLGA8A, GOLGA8B, GOLGA8N, GOLGA8O, GOLGA8R, GORAB, GP5, GPALPP1, GPAT3, GPATCH1, GPBP1, GPR78, GRAMD1A, GRAMD2B, GREB1, GREB1L, GSE1, GSTM1, GSTM2, GSTM3, GSTM4, GSTM5, GTF2E2, GTF2F1, GTF2IRD2, GTF2IRD2B, GTF3C5, GUCA1B, GULP1, GXYLT2, H1-10, H2BC18, H2BC21, H2BC5, H3-3B, H3-5, H3C13, H6PD, HAS1, HAUS1, HAUS4, HAUS5, HDAC1, HDGFL2, HEATR6, HEBP1, HECTD2, HELQ, HELZ, HEMK1, HEMK2, HERC5, HERPUD1, HERPUD2, HEXD, HFM1, HGSNAT, HIC1, HIC2, HIKESHI, HLF, HMG20A, HMGN1, HMGN2, HMGXB4, HNMT, HNRNPA0, HNRNPA1, HNRNPA1L2, HNRNPA2B1, HNRNPA3, HNRNPC, HNRNPD, HNRNPDL, HNRNPH1, HNRNPH3, HNRNPM, HNRNPR, HNRNPU, HNRNPUL1, HOXC4, HOXC5, HOXC6, HOXD3, HOXD4, HOXD8, HP1BP3, HPSE, HRNR, HS3ST1, HS3ST3A1, HS3ST3B1, HSCB, HSD11B1, HSD17B1, HSD17B14, HSF4, HSP90AB1, HTR1E, HTRA1, HTRA3, HYI, HYKK, ICE2, IFI27L1, IFITM1, IFNK, IFT122, IFT140, IFT172, IFT52, IFT56, IFT81, IGDCC4, IGF1R, IGFBP1, IGFBP3, IGFBP4, IGFBP5, IGSF10, IGSF11, IKZF4, IKZF5, IL17RD, ILF3, IMMP2L, IMPDH2, INAFM1, ING1, ING2, ING5, INHA, INO80B, INPP5B, INPP5E, INPPL1, INSR, INTS11, INTS3, INTS4, INTS8, INTU, INVS, IQCB1, IRAK1BP1, IRF2BP1, IRF2BPL, IRS1, IRS2, ISLR, ISYNA1, ITFG2, ITGB3BP, ITM2B, IZUMO1R, JAK3, JMJD4, JMY, JOSD1, JUNB, JUND, KANSL1, KANSL1L, KANSL2, KANSL3, KAT2A, KAT6B, KAT8, KCNMB2, KCNT2, KCTD7, KDELR1, KDM1A, KDM3B, KDM6B, KHDC4, KHDRBS1, KHNYN, KHSRP, KIAA1143, KIAA1191, KIAA1328, KIAA1586, KIAA1958, KIDINS220, KIF26A, KIF7, KLF15, KLF2, KLF3, KLHDC1, KLHDC2, KLHDC8A, KLHDC8B, KMT2A, KMT2B, KMT2E, KPNA5, KREMEN1, L3MBTL3, L3MBTL4, LAG3, LAMA2, LAMB2, LAPTM4A, LATS1, LAYN, LCOR, LDB1, LDLR, LEFTY2, LENEP, LENG8, LEPR, LGALS3BP, LGR4, LHFPL2, LHX4, LHX9, LIAS, LIG3, LIN37, LIPT1, LMAN2L, LMBR1L, LONP2, LONRF2, LRCH3, LRCH4, LRFN3, LRIG2, LRP1, LRP2BP, LRP3, LRP6, LRRC17, LRRC3, LRRC41, LRRC57, LRRC58, LRRC61, LRRN4CL, LSM14A, LSS, LTA4H, LTBP3, LTBP4, LUC7L, LUC7L3, LXN, LYRM4, LYSMD1, MACROH2A2, MAF, MAGEL2, MAMDC2, MAML1, MAML3, MAN1C1, MAN2B2, MAN2C1, MAP1LC3B2, MAP3K5, MAP4K3, MAP4K5, MAPK1IP1L, MAPK7, MARCHF5, MARCHF6, MARCKSL1, MAST2, MATCAP1, MATCAP2, MATN1, MATN2, MAU2, MBD4, MBTD1, MBTPS1, MCC, MCHR1, MCM5, MDC1, MDK, MDM4, MDN1, ME3, MED16, MED17, MED21, MED23, MED25, MED28, MED30, MEIS1, MESD, METAP1D, METTL16, METTL25B, METTL3, MEX3A, MFAP2, MGA, MIB2, MICA, MIER3, MIIP, MIMS2, MINDY4, MINK1, MIPOL1, MIS18BP1, MKS1, MKX, MLLT10, MMP11, MMP21, MMP23B, MOB3B, MOCOS, MORC3, MOV10, MPHOSPH8, MPL, MPST, MRC2, MRI1, MRNIP, MSH6, MSI2, MSTO1, MTA1, MTA3, MTAP, MTHFR, MTMR11, MTR, MTX3, MUS81, MUTYH, MVB12A, MYNN, MYO15B, MZF1, N4BP2, N4BP2L1, N4BP2L2, NAA16, NAALAD2, NAB2, NACA, NAP1L1, NARS2, NASP, NAT9, NAV3, NAXD, NBPF1, NCAPH2, NCBP3, NCKIPSD, NCOA5, NCOR2, NDN, NDNF, NDST4, NECAB3, NEK9, NELFA, NELFCD, NFATC4, NFE2L2, NFKBIL1, NFRKB, NFYA, NGDN, NGF, NHLRC3, NHLRC4, NICN1, NINL, NIPAL2, NIPBL, NKTR, NLE1, NLGN2, NLRP11, NLRP5, NME6, NME7, NMNAT3, NOB1, NOBOX, NOD1, NOP53, NOP58, NPAP1, NPHP3, NPM1, NPM3, NPRL3, NR1H4, NR2C2AP, NR2F1, NR2F2, NR4A1, NR4A2, NR4A3, NR5A1, NRF1, NRG2, NRN1L, NRP2, NSA2, NSD3, NSG1, NSUN6, NT5C, NTAQ1, NTF3, NTN5, NUDT21, NUDT4, NUMA1, NUP133, NUP160, NUP35, NUP58, NXNL2, NXPH2, NXT1, NYNRIN, OBSL1, OGFOD2, OGG1, OLFML1, OLFML3, OR10AD1, OR2A1, OR51B4, OR51B6, OR51I2, OR52B6, OR52H1, OR52K1, OR52K2, OR52N4, OSGEPL1, OSR2, OXER1, PABPC1, PABPC1L, PAF1, PAN2, PAPOLA, PAQR7, PARD3, PARP10, PARP11, PARP16, PARP6, PATZ1, PAWR, PAXBP1, PBRM1, PBX2, PBX3, PCARE, PCBP2, PCED1A, PCED1B, PCGF3, PCID2, PCIF1, PCMTD1, PCMTD2, PCNX1, PCNX4, PCSK5, PDCD7, PDE7B, PDGFC, PDGFD, PDGFRA, PDGFRL, PDK1, PDPN, PDZRN3, PEG3, PELI2, PER1, PEX6, PFAS, PFDN5, PGAP1, PGBD2, PGR, PHB2, PHC1, PHF1, PHF10, PHF14, PHF19, PHF2, PHF21B, PHF3, PHYHD1, PHYKPL, PIBF1, PIGH, PIGO, PINLYP, PITPNM2, PITPNM3, PIWIL3, PKDCC, PKN2, PKNOX1, PKNOX2, PLA2G5, PLAG1, PLAGL2, PLBD2, PLCL2, PLCXD3, PLD1, PLD2, PLEKHA5, PLEKHG4, PLEKHH2, PLEKHH3, PLIN5, PLXDC1, PLXNA2, PLXNB2, PM20D2, PNISR, PNPLA7, PNRC1, POC5, PODN, POFUT2, POGLUT2, POGLUT3, POGZ, POLDIP3, POLG2, POLI, POLL, POLR1E, POMGNT2, PON3, POU2AF3, PPFIBP1, PPIL3, PPIL4, PPM1D, PPOX, PPP2R2D, PPRC1, PPT2, PPWD1, PRDM2, PRDM5, PREB, PRIMPOL, PRKCSH, PRMT5, PRMT9, PROK1, PROSER3, PROX2, PRP4K, PRPF3, PRPF38A, PRPF4, PRPF40B, PRPF8, PRPH2, PRR3, PRR5L, PRRC2A, PRRT2, PRSS35, PRTFDC1, PTCD3, PTCH2, PTDSS2, PTGES3, PTK7, PTMS, PTOV1, PTPN13, PTPN2, PTPRU, PUM3, PVRIG, PWWP3A, PYCR2, PYGO1, PYROXD2, QPRT, QSER1, QSOX1, QTGAL, QTRT1, R3HDM2, RAB34, RAB3IL1, RABL2A, RABL2B, RACK1, RAD50, RAD51B, RAD52, RAI1, RALGAPA1, RALGPS2, RANBP2, RAPGEF3, RARRES2, RASA1, RASGRF2, RASL11B, RASSF8, RAVER1, RBBP4, RBIS, RBKS, RBM11, RBM12, RBM12B, RBM14, RBM19, RBM22, RBM23, RBM28, RBM39, RBM43, RBM4B, RBM5, RBM6, RBMXL1, RBP1, RCBTB2, RCCD1, REN, RESF1, RFC1, RFC5, RFNG, RGS22, RHBG, RHOBTB3, RHOU, RIC3, RING1, RNASE4, RNASEH2C, RNASEL, RNF122, RNF212, RNF217, ROBO3, ROR2, RPAIN, RPAP3, RPL10A, RPL11, RPL12, RPL13, RPL13A, RPL14, RPL15, RPL17, RPL18, RPL18A, RPL19, RPL21, RPL22, RPL23, RPL23A, RPL24, RPL26, RPL27, RPL27A, RPL28, RPL29, RPL3, RPL30, RPL31, RPL32, RPL34, RPL35, RPL35A, RPL36, RPL36AL, RPL37, RPL37A, RPL38, RPL4, RPL41, RPL5, RPL6, RPL7, RPL7A, RPL8, RPL9, RPLP0, RPLP1, RPLP2, RPP25, RPRD2, RPRM, RPS10, RPS11, RPS12, RPS13, RPS14, RPS15, RPS15A, RPS16, RPS18, RPS19, RPS2, RPS20, RPS21, RPS23, RPS24, RPS25, RPS27, RPS27A, RPS28, RPS29, RPS3, RPS3A, RPS5, RPS6, RPS6KB1, RPS7, RPS8, RPS9, RPSA, RRP1B, RSBN1, RSL1D1, RSL24D1, RTL1, RTTN, RUSF1, RWDD4, RXYLT1, RYK, S100PBP, SAFB2, SAMD4B, SAP25, SAP30L, SAT2, SCAF11, SCAF4, SCAF8, SCN7A, SCNN1D, SCUBE1, SDC2, SDF2, SDR39U1, SEC11A, SEC31A, SEC63, SECISBP2, SELENOP, SEMA6D, SENP6, SENP7, SERHL2, SERINC5, SERPINB6, SERPINF1, SERPING1, SESN2, SETDB1, SETDB2, SETMAR, SF1, SF3A1, SF3A2, SF3B1, SF3B2, SF3B3, SFMBT2, SFPQ, SFSWAP, SFT2D2, SFXN2, SGCE, SGCZ, SGF29, SGK1, SH2B1, SH2D4A, SH3BP5, SH3YL1, SHPRH, SIDT2, SIGLEC11, SIK1, SIMC1, SIN3A, SIN3B, SINHCAF, SIRT1, SIX5, SLC16A14, SLC16A4, SLC1A7, SLC23A2, SLC24A1, SLC25A17, SLC25A27, SLC25A36, SLC25A38, SLC26A11, SLC27A1, SLC29A3, SLC35E2B, SLC35G1, SLC39A6, SLC40A1, SLC41A3, SLC4A3, SLC6A6, SLC75A1, SLC7A2, SLC7A8, SLC8B1, SLF2, SLFN11, SMAD5, SMARCA2, SMARCAD1, SMARCAL1, SMARCB1, SMARCC2, SMARCE1, SMC3, SMC5, SMDT1, SMG6, SMIM26, SMN1, SMO, SMPD4, SMURF1, SMYD4, SMYD5, SNAP47, SNCAIP, SND1, SNRNP200, SNRNP48, SNRNP70, SNRPA, SNRPD2, SNRPE, SNUPN, SNX21, SOS1, SOX12, SOX4, SP4, SPAG4, SPART, SPATA20, SPATA25, SPATA7, SPEF2, SPEN, SPG7, SPICE1, SPIDR, SPIN1, SPRR2F, SPTLC1, SRRM1, SRRM2, SRRT, SRSF1, SRSF10, SRSF11, SRSF3, SRSF4, SRSF5, SRSF6, SRSF7, SS18, SSBP2, SSBP3, SSH3, SSR2, SSRP1, ST13, ST3GAL4, ST6GALNAC4, ST7L, STAMBPL1, STAT5B, STAT6, STIM2, STK11IP, STK3, STK33, STK36, STT3A, STT3B, STX5, SUCO, SULF2, SULT1C4, SUN1, SUPT20H, SUPT3H, SUPT7L, SUSD3, SUSD4, SYF2, SYNE1, SYNE2, SYNGAP1, SYS1, SZT2, TAB1, TAF1A, TAF1C, TAF1D, TAF4, TAF4B, TAF7, TAMM41, TAS2R13, TAS2R19, TAS2R20, TAS2R3, TAS2R31, TAS2R43, TAS2R5, TATDN1, TATDN2, TBC1D19, TBC1D2B, TBC1D4, TBCA, TBCK, TBKBP1, TBPL2, TBX3, TCF21, TCF23, TCTN1, TCTN2, TCTN3, TDRD3, TDRP, TEDDM1, TENM4, TENT5A, TERF1, TESK2, TET1, TEX10, TFAP4, TFDP2, TFRC, TGFBR3, TGIF2, THAP7, THBS3, THTPA, THUMPD1, THUMPD2, THYN1, TIA1, TIGD1, TIGD5, TIGD7, TIMM9, TIMP2, TIPARP, TIRAP, TJAP1, TLR5, TM2D3, TMCO6, TMED1, TMED10, TMED4, TMEM106A, TMEM128, TMEM138, TMEM150C, TMEM161B, TMEM176A, TMEM18, TMEM192, TMEM198, TMEM200A, TMEM200B, TMEM216, TMEM218, TMEM221, TMEM248, TMEM258, TMEM260, TMEM39B, TMEM41A, TMEM50B, TMEM51, TMEM67, TMEM8B, TMEM9, TMEM98, TMPO, TMSB10, TNFAIP3, TNXB, TOMM7, TOP1MT, TOP3B, TOPORS, TP53, TP53BP1, TPRKB, TPT1, TRA2A, TRABD2A, TRAPPC11, TRDMT1, TRERF1, TRHDE, TRIB2, TRIM24, TRIM28, TRIM4, TRIM45, TRIM5, TRIM52, TRIM68, TRIO, TRMT1, TRMT10B, TRMT112, TRMT13, TRMT44, TRPC1, TRPV1, TRRAP, TSC2, TSEN2, TSEN34, TSHZ1, TSHZ2, TSHZ3, TSLIG2, TSNARE1, TSPAN4, TSPAN5, TSPYL5, TSTD2, TTC14, TTC17, TTC21B, TTC28, TTC31, TTC8, TTLL3, TUB, TUBB, TUBD1, TUBGCP2, TUBGCP3, TULP1, TULP3, TUSC3, TUT4, TVP23A, TVP23C, TXNDC16, TXNL4B, TXNRD3, TYRO3, TYW1, U2AF2, U2SURP, UBA52, UBA7, UBAP2L, UBE2I, UBXN1, UCKL1, UFSP2, UHRF2, UIMC1, ULK1, UNC119B, UNK, UNKL, URB1, USP17L2, USP21, USP36, USP37, USP40, UTP20, UTP23, VAT1, VGLL4, VIM, VIPR2, VLDLR, VPS13B, VPS13C, VPS28, VPS51, VPS54, VSTM4, VWC2, VWCE, WASL, WBP1, WDPCP, WDR19, WDR27, WDR35, WDR36, WDR45B, WDR59, WDR6, WDR73, WDR74, WDR75, WDR81, WDR83OS, WDR90, WDR91, WDSUB1, WEE2, WFIKKN2, WFS1, WHRN, WIPF3, WNK4, WNT2B, WNT4, WNT9A, WT1, XAB2, XAF1, XPC, XPNPEP3, XPO1, XRCC1, YAE1, YEATS2, YJU2B, YLPM1, YTHDC1, YTHDC2, ZBED5, ZBED8, ZBED8L, ZBTB10, ZBTB12, ZBTB21, ZBTB26, ZBTB4, ZBTB44, ZBTB46, ZBTB48, ZBTB49, ZC2HC1A, ZC3H10, ZC3H6, ZC3H7B, ZC3HAV1L, ZCCHC8, ZDBF2, ZDHHC1, ZDHHC6, ZFAND1, ZFAND5, ZFP28, ZFP36L1, ZFP36L2, ZFP37, ZFP41, ZFP62, ZFP82, ZFP90, ZFPM2, ZFTA, ZFYVE16, ZHX2, ZIM2, ZKSCAN2, ZKSCAN3, ZKSCAN7, ZKSCAN8, ZMYM1, ZMYM4, ZNF10, ZNF100, ZNF12, ZNF132, ZNF135, ZNF136, ZNF14, ZNF140, ZNF141, ZNF146, ZNF16, ZNF169, ZNF17, ZNF177, ZNF181, ZNF202, ZNF205, ZNF207, ZNF212, ZNF214, ZNF225, ZNF226, ZNF230, ZNF232, ZNF234, ZNF236, ZNF248, ZNF250, ZNF253, ZNF254, ZNF256, ZNF257, ZNF263, ZNF264, ZNF268, ZNF274, ZNF276, ZNF280D, ZNF285, ZNF286A, ZNF3, ZNF300, ZNF302, ZNF311, ZNF32, ZNF320, ZNF322, ZNF326, ZNF331, ZNF333, ZNF334, ZNF335, ZNF337, ZNF33B, ZNF345, ZNF346, ZNF347, ZNF354C, ZNF384, ZNF391, ZNF395, ZNF397, ZNF407, ZNF410, ZNF414, ZNF417, ZNF418, ZNF43, ZNF431, ZNF436, ZNF439, ZNF44, ZNF442, ZNF445, ZNF446, ZNF454, ZNF460, ZNF462, ZNF469, ZNF471, ZNF483, ZNF485, ZNF491, ZNF493, ZNF496, ZNF500, ZNF502, ZNF503, ZNF511, ZNF512, ZNF514, ZNF516, ZNF517, ZNF518B, ZNF525, ZNF527, ZNF528, ZNF529, ZNF543, ZNF549, ZNF550, ZNF554, ZNF555, ZNF556, ZNF558, ZNF559, ZNF568, ZNF571, ZNF572, ZNF573, ZNF577, ZNF578, ZNF580, ZNF581, ZNF582, ZNF586, ZNF593, ZNF594, ZNF599, ZNF606, ZNF607, ZNF609, ZNF610, ZNF614, ZNF615, ZNF616, ZNF618, ZNF626, ZNF627, ZNF638, ZNF641, ZNF648, ZNF649, ZNF66, ZNF660, ZNF662, ZNF665, ZNF677, ZNF69, ZNF691, ZNF699, ZNF70, ZNF704, ZNF708, ZNF709, ZNF714, ZNF717, ZNF718, ZNF732, ZNF736, ZNF737, ZNF738, ZNF74, ZNF76, ZNF763, ZNF764, ZNF765, ZNF776, ZNF777, ZNF780B, ZNF782, ZNF783, ZNF784, ZNF785, ZNF791, ZNF793, ZNF83, ZNF835, ZNF836, ZNF837, ZNF839, ZNF84, ZNF841, ZNF843, ZNF844, ZNF846, ZNF85, ZNF850, ZNF852, ZNF878, ZNF880, ZNF891, ZNF90, ZNF93, ZNF98, ZP3, ZP4, ZRANB2, ZRANB3, ZSCAN12, ZSCAN18, ZSCAN2, ZSCAN20, ZSCAN23, ZSCAN25, ZSCAN31, ZSCAN32, ZSWIM1, ZSWIM5, ZSWIM7, ZXDC
Column: 41467_2020_20087_MOESM11_ESM.xlsx-Supplementary_Data_8B-FinucaneSEG_Ovary
Caption: S-LDSC. We determined that the non-coding annotations retained the bulk of the overall signals (**8**)  Supplementary Dataset 8

Paper: PMC7721881 (part 21 of 81)
